Paper: PMC4782817
Source: Rummagene, which extracts columns of genes from supplementary tables. Genes are given as human symbols even where the study used another organism, and not in the table's order.

Column: jcrsu-27-441.nxml--Unnamed_0
Caption: The AIs values of every subject can be seen in Table **2**  The Result of Each Subject for the 3 Asymmetry Index by the Interactive Closest Point and Procrustes Analysis Method Respectively, and the First Column S Represents Every SubjectSubjectsS1S2S3S4S5S6S7S8S9S10S11S12S13S14S15S16S17S18S19S20S21S22S23S24S25S26S27S28S29S30Mean
Genes (18): FAU, PSMD1, RPS13, RPS15, RPS16, RPS17, RPS18, RPS19, RPS20, RPS21, RPS23, RPS24, RPS25, RPS26, RPS27, RPS28, RPS29, RPS5
